Paper: PMC11389492
Source: Rummagene, which extracts columns of genes from supplementary tables. Genes are given as human symbols even where the study used another organism, and not in the table's order.

Column: 13287_2024_3917_MOESM1_ESM.xlsx-Fig4-E_heatmap-group
Genes (19): AR, CHGA, FOXA1, FOXA2, IVL, KLK3, KRT13, KRT14, KRT15, KRT18, KRT4, KRT5, KRT8, MKI67, PCNA, PSCA, SOX2, SYP, TP63

Column: 13287_2024_3917_MOESM2_ESM.pdf-1-AR
Genes (10): CHGA, IVL, KRT13, KRT4, KRT5, KRT8, PCNA, PSCA, SOX2, SYP
